Source: Rummagene, which extracts columns of genes from supplementary tables. Genes are given as human symbols even where the study used another organism, and not in the table's order.

Genes (12): SOD1, CAT, ABCG1, ABCA1, CD36, ACAT1, BAX, GSTA1, UGT1A1, GOT2, ASCL4, MSR1
Column: Data_Sheet_2.docx-1-Sequences_5_to_3
Caption: anti-rabbit or anti-mouse IgG-HRP antibody. The antibodies used in the assay are listed in **Supplementary Table 1**  Click here for additional data file

Paper: PMC8476863
